Paper: PMC7294779 (part 1 of 2)
Source: Rummagene, which extracts columns of genes from supplementary tables. Genes are given as human symbols even where the study used another organism, and not in the table's order.

Column: ACEL-19-e13147-s002.xlsx-File_S7-Unnamed_1
Caption: and many of them are associated with senescence (Figure 5e,f and Files S6 and **S7**)  Supplementary File S7‐S9  Click here for additional data file
Genes (20): FASN, AGPAT2, GAPDH, TCF3, SUZ12, CARM1, KAT6A, LMNA, GSK3A, DGAT1, IL15, CLOCK, MAD1L1, SAMHD1, FOXO3, SENP6, FZR1, SCAMP4, KAT6B, SMARCA4

Column: ACEL-19-e13147-s003.xls-File_S1-Gene_Name
Caption: of these peaks were identified by annotation and designated as PML‐associated gene set (Files **S1 and S2**)  Supplementary File S1‐S5  Click here for additional data file
Genes (1497): TXNL1, PRKX, IRF2BPL, U2AF2, UBA6, TRERF1, ENSA, FSCN1, DUS1L, PTH1R, PSMA7, MEPCE, ERRFI1, ERF, GCHFR, SNX5, SDF4, RUSC2, HPSE, GNA11, TMEM223, WDR18, STX1A, ALPP, SCAI, SLC9A1, CORO6, ELOVL3, NR4A1, ATP5F1D, SCAMP4, NCKIPSD, GOLGA5, OSBPL8, MICALL2, GATD1, KCTD12, JUNB, DLX2, KCNQ2, AMN, NME3, AUP1, CDK2AP2, CARM1, OSBPL3, ZNF837, VPS35, PEF1, NKPD1, TCTA, SPAG6, GPRC5A, DHX30, LTBP4, MAEA, ERGIC1, PANK1, PDZD7, GPR137, PCYT1A, CRHR1, GTF3A, NR0B2, BAIAP3, DOK1, AGK, BAG2, SMAD7, PNMA8B, CIZ1, SRL, CHLSN, TOR1A, ABR, LCLAT1, GBX2, GCNT4, MRTFA, USPL1, VDAC3, ABHD8, NUCB2, LIFR, PIGP, BCOR, SLC39A3, GINS4, CCL4L1, RIPOR1, AP2S1, PTGIS, NFATC3, LRRC74B, KLHDC2, PRDX4, C1orf210, HPS6, STRIP2, SENP5, SLC39A13, MPG, PSMD12, FAR1, LSM2, BBC3, RNF38, KLF6, SUV39H1, CROCC, CBARP, SLC35C1, UQCR11, DYNLT2B, PPP1R9B, HPCA, TNNC2, SLC1A5, GLE1, PTPRCAP, HEXD, SPMIP6, PSKH1, NAB2, IP6K1, SRC, LUC7L2, SPATA2L, GLIS3, CYTH2, ZNF586, PDE4A, DPH7, FBRSL1, FAM234A, CXCL16, MIIP, NKX1-1, CANX, LPAR6, SNAI2, PIF1, COMMD5, ARF4, MEX3C, RABGEF1, ITGB1, RIN1, GUCA1B, EML2, SLC27A4, USP39, PRELP, EPHB3, JMJD4, PLEC, CCDC57, HIPK3, AKAP8, OTULINL, HECTD1, SH3BP2, RPL8, EEF2, HSDL1, DDX17, COQ4, YJU2B, EEF1D, GRN, ARMC6, AP1S2, ZNF324, VPS37D, SLC16A3, ZBTB25, D2HGDH, SLC35F6, MROH6, C8orf82, CEBPG, CDK11B, AGPAT2, S100PBP, SFXN2, MAU2, ZNF213, SIX1, SLC35E2B, ATL3, HIC1, ATP2B4, STX5, FARP2, WWC1, KCNT1, MARCKSL1, GRIN3B, HS6ST1, FRAT2, ZDHHC7, SLC29A4, HMCN2, TRAPPC2, ATP4A, MAMSTR, LAS1L, GPX4, KDM6B, RBPJ, CLK2, LEMD2, LRRC34, PCMT1, BET1L, ATOSA, NTN5, PER2, MFSD2A, CCND3, NCLN, PRKD3, PLXNA1, ZNF593, SSBP3, HNRNPAB, HOOK2, TCF3, NOL9, PYGO2, APBB2, TNXB, FYTTD1, PTK2, CCDC71L, LMNB2, HP1BP3, IL6R, SMOX, EPS15L1, COL5A3, OAZ1, NAE1, MMP15, VPS53, ARGLU1, GBA1, TP53INP2, MAP4, B3GAT3, SNX11, DYNLRB2, TOB1, ZNF251, MROH1, TMEM135, BCAS3, NUDT18, SDS, KCNIP2, TEX30, KPNB1, FLRT1, XPO7, PELI3, CCL4, LRWD1, MTA1, MELK, TMEM219, KCTD5, LPAR2, RILP, DEDD2, MFSD11, SGK3, TRMU, COP1, ESYT3, LENG1, ZNF143, SEMA6B, DYNC2I1, DYNC1LI2, CSNK1D, SLBP, SEMA7A, ARAF, CACFD1, CDC42BPB, RCOR3, ATP5ME, THBS1, SENP6, HNRNPL, AP2A2, ISYNA1, LRCH4, PSMG2, TUBB, CRY2, FAAP24, MRPL20, FTCD, THSD1, NF2, TEAD3, CRISPLD2, NPRL3, ATF1, EFHC1, CUL1, HEBP2, CYBRD1, TPSG1, RUNDC3A, MAPK8IP3, LGR4, ADPRM, KHNYN, TRAPPC5, TSR3, SIRAL2, HOOK3, DTYMK, SRMS, HSCB, POLR2L, NT5C, MYBPC3, PIN4, COTL1, IL27RA, NPAS1, RAB4B, ARL6IP4, SFT2D3, EXOC2, NECTIN2, KMT2A, ABCB10, NOC2L, ARNT, MNT, TNFRSF6B, GSK3A, KCNIP3, CCDC40, SWI5, PLLP, MAPK7, TMEM250, SARDH, ZBTB7A, CHCT1, PROCR, ANXA7, SMARCA4, RNF208, MTHFR, NT5C1B, CXXC5, TPM1, DSTN, DGKH, C7orf57, FITM2, CIC, NXF1, SSR4, MID2, RELB, PEAK3, PKMYT1, MAMLD1, RFX2, RPS6KA2, OSBPL5, CSAD, GALNS, FXN, SSTR3, PDGFRA, ZNF589, BAHD1, SIGLEC9, AFF4, YY1, KHSRP, ZFYVE28, DNAJB12, NRN1L, CITED2, PHF19, ACOT11, MYO1C, ATP6V0D1, CMTM3, DDAH2, ZNF8, HNRNPM, IRS2, ANO8, FOS, ZNF703, ALKBH7, NAPB, UHRF1, ANKRD11, CHAC1, CISD3, SPAG5, CLOCK, JPH2, SLC27A3, PPP5C, PPP1R3C, UCKL1, NSD1, PNCK, C22orf23, TIGD7, ENTREP3, ID4, ARID3A, MEAF6, CDK16, SIKE1, UIMC1, SLC49A3, ATXN1, ITSN2, NEU4, FAM174C, RFX8, PPP6R1, CRTC1, CEP85, FAM222B, CA11, CCDC85B, SENP3, SERP1, CFD, PTMS, KCNJ9, SMPDL3A, ENAH, PRRX2, SRR, DBNDD1, NELFA, GATA6, SSC5D, TMEM45A, RELT, RNF141, TBX21, SFTPB, BCAS4, GNPTG, SMARCD1, MEX3B, RAP1GAP2, GDF1, THEM4, ANXA5, NUMBL, TMEM97, PHLDA1, WDR38, MIB2, GAS2L1, TEDC2, LAGE3, KCND1, HNRNPLL, NFAT5, MACROD1, AGTRAP, SERPINB9, RIPOR2, SMARCC2, KMT5C, DENND4C, C14orf93, ACAP2, TBC1D13, HTR7, PHPT1, AKR7A2, HSD17B12, SPSB2, CNIH2, PSME3, LARP1, HEXIM2, RABAC1, MXD4, HRK, REEP3, BCAT2, ATXN7L2, PXDC1, EPHX2, SRSF3, FGF22, ZBTB7B, THAP4, TMEM131, FPGS, CUL5, GDI2, ZDHHC16, C19orf25, DDX6, SMPD4, ZNF446, SAMD11, LATS2, CPNE7, MAPRE3, IRF7, HNRNPF, HCFC1R1, ANAPC11, ADGRB1, MFSD2B, SASH3, ZNF287, TCEANC, WSB1, CDC16, MFNG, PCYOX1, TTYH3, PARK7, BIRC2, SNAPC4, PIK3CD, ING2, PFKFB3, HGH1, DOHH, PLXNB2, EID2, ONECUT3, CCDC136, CREBBP, SBF1, LRFN3, RPS27, USF2, PDK2, CLTA, KCNS2, EIF4A1, RNPEPL1, ABCA7, MUC1, FZD1, MEF2D, HDGF, NAA50, TIGD2, COL9A3, ROBO4, CAMK2D, ARL16, MXRA8, ENO1, INPP5E, NIBAN2, MAP3K2, SACK1E, OXLD1, STOML1, HDLBP, FOXK2, RHOF, CDK2AP1, SLTM, SLC38A2, B3GALNT2, ZDHHC24, RBBP4, NFKBIA, RB1CC1, RASSF7, ACSBG2, CTDP1, TELO2, P4HA1, CCL3L1, MICAL3, ITM2B, CAPN11, TMEM200B, TMEM214, SOCS5, RAB40B, E2F8, TRPC4AP, STARD7, PRMT1, E4F1, ARHGAP5, ANKRD12, AAK1, TEFM, PCDH1, WDR45, TNFRSF10D, YJU2, TRAF3, GNA15, ZNF527, NOXO1, CIAO3, FGF8, NAT10, NRTN, CABP1, TUBB4B, SNU13, GBA2, TOP2A, SEC61A2, TRIO, DENND4B, FLYWCH1, FEM1A, DNAAF9, DIRAS1, USP19, AMDHD2, GPR17, DOK7, DCAF15, ZNF496, C19orf81, SLC68A1, PNMA1, KLF10, SPOUT1, CCDC183, SLC35G2, RSBN1L, ZNF687, CASTOR1, SOWAHD, ICAM3, SELENOW, MUC6, NDUFS7, TEDC1, CCDC124, PLXND1, CPT2, ARL9, KLF2, PRAM1, SPATS2, P4HB, TPRN, C16orf86, GPATCH1, LRP5, SLC27A1, PGK1, ZNF16, TPD52L2, TOMM70, PIAS4, PSME4, SMIM24, YES1, ZNF554, RPS20, SUSD2, PTGES2, IARS1, BPTF, MICA, B3GLCT, ATG16L2, AP5Z1, SET, CDKL1, ENTPD7, KLF14, DAG1, SOCS7, RNF4, ASIC1, SPNS1, BMPER, DENR, TRIM29, BCKDK, IMPDH1, KAT6B, EIF2D, DNAJC5, SMC1A, GLIS2, PMVK, ALDH1L1, PPIA, TCF25, SEC31A, ATP6V0B, NELFB, NCOA2, VARS1, ZNF750, NPLOC4, SPIRE2, IFFO2, SLC3A2, WTIP, BCL9L, SLC2A8, FREY1, NUAK1, RPL13, ING5, TMEM204, NPBWR2, RLF, EIF4E2, NRP1, POLR1B, FGR, NFIX, RNF126, ZNF584, ALPL, MACO1, EVI5L, TIMM29, NHSL3, RALBP1, TBC1D24, PEX39, TLNRD1, TECPR2, FOSB, KRI1, UVSSA, RECK, PLG, TAPBP, SLIT3, CTPS1, YY1AP1, MRM2, UPF1, RAD54L2, PLAT, NOTO, STAU1, C1QTNF12, GAPDH, MMEL1, ARHGAP45, ZBTB4, TM7SF2, GSE1, B4GALT5, HOXB9, PRDM4, AP2A1, LRRC73, KISS1R, PRMT2IP, ATXN2, CCDC102A, SMARCC1, SOCS4, ODF2, VPS13D, COPRS, PRSS38, PRKCE, CDC42EP3, PYGB, TUBB2A, RTN4, LMNA, UBTF, HERC4, PCNT, ASIC3, FASN, PSMD8, ELN, MAD1L1, PRRC2B, TRABD2A, ANAPC5, RBM4, SEH1L, ROCK2, AMZ2, SPINDOC, BRF2, HSPA5, PPIB, PIP5K1C, H4C5, MYOF, RFLNB, MISP, ARHGEF10, RP2, ADRM1, FLNA, TXNDC11, ATP8B3, PIEZO1, KMT5A, CTBP1, RAD51D, AKNA, ENHO, APRT, STAT3, LENG8, STK3, OLIG1, GYPC, KCNK7, KLHL21, KIF1B, PLSCR2, CD248, MADCAM1, RAB8A, SAMHD1, CCDC8, ICAM5, EFEMP2, PANK2, STPG2, SUZ12, GYS1, TMEM151A, THRA, AKTIP, CARNS1, HES4, FMNL3, QRICH1, CCT3, CREBL2, FNIP1, EWSR1, TNNT1, ELOVL4, RBM14-RBM4, EEF1A2, RRAS2, KDM4B, MTCH1, UBE2J2, PPFIA4, RAB43, HDAC2, BANP, ADI1, GNB1, GPR108, LRRC24, PLEKHH3, FGFRL1, CALM1, FTL, FTH1, KLHL12, SLC16A5, TLE2, FOXK1, ZNF844, TMEM171, FOXC1, COMMD1, KCTD7, NOL7, DENND6A, SLC27A5, SYNC, PUF60, RANBP3, ME2, COQ8B, ZNF738, POLR1G, TBK1, BICRA, RNF34, FAM76A, DBN1, GP1BB, NECAB3, TSC1, FNBP1, SNX18, GOLGA1, SH3GL1, ATP6V1C1, SAFB2, ZNF7, SREK1, SEC14L1, TRIM33, CHTF18, TRIM8, HNRNPH1, LTBR, GRINA, C17orf107, PPP1CB, NPTXR, PAIP2, E2F7, STIMATE-MUSTN1, MAP1LC3B, IFITM1, SBNO2, IFNGR2, EFNB2, ELAVL3, TMEM222, SLC43A2, NAA60, PTPRS, HSPB1, COPS7B, CHGB, CPA1, LDHA, SMCHD1, SHROOM1, GRM4, GPSM1, ZNRF1, SLC12A4, H1-8, ACTB, ZNF180, CC2D1B, CAMK2G, CHRAC1, CDC42EP4, ITSN1, TMEM259, TNS1, CPSF4, SHISA5, AURKAIP1, FKBP8, EMD, TCAP, USP9X, UCN, KCNN1, SLC29A3, MKNK2, SLC25A28, TLR2, TUBB6, TRIM65, MIEF2, FAM178B, CBX5, IRF2BP1, UBE2J1, IL15, HNRNPK, LIN54, NPAS4, HAPSTR1, KAT6A, UNG, EMC6, PIK3R2, ZSCAN32, PPP6R3, ALDOA, DMRTA1, LRR1, BAIAP2, CUL3, TTLL11, DNM2, SNX7, BACH1, AXIN1, POLR3K, C19orf12, HIP1, UBE2K, SCARF1, NIBAN3, KAT7, SFXN5, DRAP1, KANSL3, HOXC5, BATF3, HOXB4, PLD6, SLC26A6, STK38L, P2RX4, MLLT10, GLOD4, ACTR1B, MTMR12, DPEP1, PDS5B, IRAK2, DGAT1, R3HCC1L, PCBP2, MMP24OS, DGKQ, DYNC2I2, LAMC3, PDCD7, RNF166, PGD, RNPS1, CLPTM1, TRAF7, CNPY3, PLA2G4C, AKAP8L, TMEM141, CAPN7, SRPRA, PTPN18, CYSRT1, SLC75A1, LRRC45, NOL6, AAAS, ZSWIM1, OAT, ATP6V0C, MCOLN1, FLII, AZIN1, FXR2, NTSR2, TOMM20, ZNF32, RAB11FIP2, ZNF34, KHDRBS1, TNIP1, EIF4H, NINJ2, SPAG1, TBCD, FER1L6, SLC25A6, TUBA1B, PER1, PKP3, PDLIM2, GIGYF1, UCK1, MAFF, ZNF48, NAA16, VPS4A, TUBGCP4, MAFB, RXRA, GUCY1B1, RIC1, ARSA, NUDT17, SEZ6L2, PDE6D, CYTH3, VPS28, POMT1, BDH1, WDTC1, ATP5MJ, CTBP2, TNK2, COMTD1, ZNF469, C8orf58, LONP1, UBE2I, SLC66A2, ABCA12, ARAP1, FGFR3, SH2D6, PPFIA3, ANKAR, KCNC3, CES3, DOT1L, FCSK, MEAK7, ATF4, CDKN1A, MN1, CDC25C, SNX29, DPP7, EIF5, FAM53A, GIPC1, ZNF532, GRIN2D, NOP53, RARG, LTAP1, MEMO1, BAHCC1, ATG101, ACADVL, FBXO27, CKS1B, MSL1, SLC38A3, OTUD4, TMEM65, PUSL1, JADE2, SORBS3, NCKAP5L, MRPL21, DHX34, PODNL1, GALK1, CLIP2, B3GNT4, EIF4ENIF1, POLH, FAM171A1, FADS1, BCL3, CNOT12, SIX5, OLFM2, FBXO11, RNH1, ZNF609, PPP2R5A, THOP1, UQCC4, ABCD1, UBALD2, DDIT4, POLR2H, VASN, UTRN, OTUB1, S1PR5, KLHL5, BRPF1, CLIC4, ESD, USP53, SPON2, MYO18A, MLLT1, FRYL, S100A13, WBP2, HDGFL2, ZNF276, PARN, SELENBP1, ZNF44, SQSTM1, SAMD4B, BCL2L1, ROGDI, ZYG11B, CCNO, BAZ1B, RNF32, HLCS, TOX, LRP6, GLG1, LHX3, CAPN1, ARFGAP2, CD2BP2, RNF123, AMIGO3, DUSP16, MAB21L4, RCBTB2, VASP, NTN3, BICD2, PTMA, EDF1, MAP7D3, STARD9, CNNM2, SOWAHC, PC, MAPRE1, CCAR2, FBH1, MCL1, CRP, B3GNT3, AHNAK, PPCDC, GIGYF2, TNRC6B, BICD1, TUBB3, ARPC1B, ANKRD24, FZR1, ANKRD37, MAFA, WASF2, ABCB6, UNK, TRRAP, ADAT3, MYEOV, HLA-E, UQCC5, PACSIN2, RHOD, ANGPTL2, KMT5B, GRK5, VPS72, CCL3L3, TMEM179B, TEKTIP1, CD28, REEP4, PCGF3, AMACR, KCNG1, ZFAND5, FAAP100, RNF7, DOCK5, SMARCD2, ZBTB40, OGFOD2, STING1, SPR, SIGIRR, NPTX1, MAP6D1, THUMPD2, SLC25A33, HROB, UNC119B, UQCRFS1, LYL1, XPO1, NFIC, STAT6, RALY, SPC24, TTC9B, GFPT1, ZMYM2, PLEKHH2, RANGAP1, RHO, LHX9, MCM7, COL1A1, TMEM120A, MRM1, IER5L, EXTL1, MAFK, ISCA2, TMEM144, RBM6, SHARPIN, SUFU, SLC25A39, UBE2V2, RAPH1, MPC2, BCL6B, SCRIB, TARBP1, ORC2, USF3, MAF1, RAB40C, PGAP6, DPH1, DUSP9, ZNF555, CACTIN, CBY3, CIRBP, POLD4, MIGA2, TAB1, CNOT3, SZRD1, C6orf132, SMC5, PPP1R12A, GNB2, STIP1, RERE, TBC1D3B, HYI, IFFO1, TJAP1, SMAP1, STK11, MUC5B, CDK4, TFAP4, OR7D2, CPSF1, GADD45B, MMP23B, NCBP3, TTLL1, MTX2, HACD3, DIP2A, SLC2A6, SMARCD3, LSS, DNAJB1, ILKAP, RCE1, AHCY, FABP3, CBX8, CORO2B, CDKN3, ACLY, SMIM14, NR1D1, LDLR, STMN1, RRBP1, FOXH1, KYAT1, VOPP1, BAX, SGTA, G6PC3, STAM2, ESRRA, TNS4, CLK1, MYDGF, TRAF4, ICE1, SKI, IQANK1, LPIN2, RBFA, KDM5B, POLR2E, NKD1, RAB7A, NDST2, CFAP184, NRF1, MATR3, ARHGAP35, RARA, MEX3D, MTG2, PLPP2, SNRNP70, INTS3, ZMYND10, AHRR, PPM1B, HRAS, FOXJ1, IFT81, SP2, GAA, MAP2K3, ZNF77, ZFP36L2, KANK2, MADD, FAM193A, WNK1, NBPF1, CCDC81, RRAS, TRAF2, SPAG7, TXLNA, ZNF76, SERTAD2, PTBP1, ZBTB45, ISOC2, CCNG2, DNLZ, MRPS26, BOK, ATP5MC1, BLTP3B, ZMYM5, CAPG, TONSL, MZF1, STYXL1, SPPL2B, STH, LRRFIP1, SLC35E1, PRPF40B, PISD, DENND3, CERS2, FOXO3, C1orf159, SDHAF1, NDEL1, SBF2, GPR176, POLD2, EMC8, STYX, ZNF57, PRKACA, DHCR7, SYCE2, CLSTN3, NME6, C10orf95, SIM2, EFCC1, MIDN, HYLS1, TAF12, RHPN2, SETD1B, NAGLU, SLC25A42, CSF3, SEC13, GNG8, ACKR3, RAI14, SCAP, RRM2, CAPS2, FLOT1, RIN2, ATP5PD, ZDHHC22, SRRM1, ASXL1, C1QTNF8, VPS4B, ZNF497, TFEB, TRIM62, AJUBA, TNNT2, SLF2, YBEY, FAM8A1, LIMK1, PEA15, AJM1, INKA1, EIF5A, CLIP1, DCDC2, ACTN4, VANGL1, ODAD3, FAM20C

Column: ACEL-19-e13147-s003.xls-File_S2-Gene_Name
Caption: of these peaks were identified by annotation and designated as PML‐associated gene set (Files **S1 and S2**)  Supplementary File S1‐S5  Click here for additional data file
Genes (1496): CYSRT1, ACAP2, DUSP9, DSTN, PLXNB2, TRIO, LPAR6, MEX3C, PIP5K1C, SAMHD1, DYNLRB2, LDLR, UVSSA, GPSM1, PIF1, NT5C1B, RPL13, IP6K1, NUCB2, RBBP4, POLD2, PTMS, TTLL11, EFCC1, CTBP2, BAHD1, DRAP1, MKNK2, TEDC1, TMEM45A, CCDC85B, CCDC57, UCK1, ATF4, AFF4, RBM14-RBM4, ZNF844, MCL1, STIP1, TMEM200B, STPG2, KANSL3, ARL9, KLF14, TRAPPC2, IER5L, FLOT1, SEZ6L2, TCTA, NTSR2, GLG1, CCT3, CUL1, CHTF18, KCTD7, SLIT3, MAD1L1, TOMM20, ENHO, DIRAS1, FOXK2, AMZ2, ARFGAP2, TUBB6, PGD, GBA2, EXTL1, MAF1, MTX2, DOCK5, CPSF1, DYNC1LI2, KCNT1, BRF2, PDE6D, NDST2, PROCR, PDK2, PAIP2, STYXL1, PCYOX1, MRTFA, ADGRB1, ZSWIM1, LRRC24, GYS1, AXIN1, MICAL3, SRR, SUZ12, THEM4, RCE1, FBXO11, SMC1A, USF3, KLF10, PLXNA1, FXR2, NFAT5, NR0B2, PLXND1, PTGES2, BAHCC1, ZNF276, ACKR3, ENSA, SMC5, THOP1, SASH3, LPAR2, NRN1L, OXLD1, CPA1, KCTD5, CAMK2D, HCFC1R1, LRRC34, PUF60, ALDH1L1, KCNIP3, KCNG1, ARPC1B, SOCS7, GP1BB, RABGEF1, NPTX1, DDX17, BCL9L, ISCA2, LAGE3, RALY, MRPS26, YY1, VOPP1, VARS1, DNAJB1, STMN1, IQANK1, ATP2B4, ZNF48, YJU2B, BAG2, RIN2, DENND3, PLEKHH2, CARNS1, TMEM151A, SYNC, EMC8, TXNDC11, FBH1, CCDC81, CSF3, ZBTB40, ATP5F1D, ENTPD7, NECTIN2, MAP1LC3B, ACTB, NRF1, SIKE1, GPR137, PHF19, CIRBP, AMACR, PSME3, AGK, ASIC1, CRP, ZDHHC16, RP2, SEC14L1, YY1AP1, NHSL3, NELFB, B3GAT3, FTCD, EEF1A2, TMEM171, PPP1R3C, OAT, FBRSL1, AAAS, MAEA, RNF141, HIPK3, CREBBP, SENP5, CSNK1D, RHPN2, AKAP8L, KHDRBS1, TBCD, GNG8, CEBPG, COMMD1, MAPK7, MICALL2, ATP6V1C1, ROCK2, PCBP2, RUSC2, ZNF32, EIF2D, JPH2, GIPC1, PLG, NFIX, RNH1, TNXB, GUCA1B, IRF2BP1, GNA15, FZR1, TIMM29, ADAT3, KLHDC2, BIRC2, PC, MTHFR, BLTP3B, CASTOR1, BCKDK, PRPF40B, MICA, CMTM3, P4HB, TIGD7, MACO1, TMEM214, ARF4, AURKAIP1, GRIN2D, MAP3K2, WSB1, SERPINB9, PDS5B, NTN3, PPP1R9B, CAPS2, ATXN1, UQCC5, SRSF3, CDC42BPB, C1QTNF12, TIGD2, RNF38, YJU2, MAPRE3, COL1A1, UTRN, ANO8, UBE2I, STAM2, TBC1D3B, NAGLU, SBNO2, SIGLEC9, CCDC102A, ATOSA, MEMO1, PRDM4, LHX9, GIGYF1, SAMD11, SLC38A3, SLC35C1, RFX8, ZNF837, CLIP2, CDK2AP2, BATF3, TXNL1, RAD51D, PTPRS, RBM6, MUC5B, ALPP, GALNS, PRSS38, MAB21L4, ATG16L2, BRPF1, POLR2H, AAK1, MYDGF, UHRF1, KMT5C, NDUFS7, CERS2, NR4A1, VDAC3, SEMA6B, CRISPLD2, TBC1D24, JADE2, NR1D1, SPAG1, RBM4, ZFP36L2, GPR17, RARG, CHCT1, HS6ST1, GFPT1, ABCB6, APBB2, SLC16A3, SDHAF1, CTDP1, B3GALNT2, DYNLT2B, FGF8, TCF25, MAFA, NCLN, PTK2, CPNE7, GPRC5A, ABCA7, ADPRM, PHLDA1, EEF1D, ZNF446, EMD, FAM174C, RAB7A, REEP3, PTH1R, NDEL1, ELN, NAT10, MROH1, HRK, TCAP, DYNC2I2, FOXO3, ATP5PD, GPR176, REEP4, NIBAN3, ESYT3, HIC1, PNMA1, ENTREP3, HIP1, ODF2, EIF4A1, ARHGAP35, HSPB1, DLX2, RCOR3, RPS20, B3GNT4, ACSBG2, RILP, CUL5, ZNF44, SERP1, TRERF1, C8orf58, DHCR7, LYL1, UBALD2, ZFYVE28, FAM8A1, CAPN7, ATP8B3, PFKFB3, IRS2, DOT1L, GAA, DNM2, ARGLU1, ATXN7L2, MMP15, SEC61A2, CCL4L1, HERC4, UBE2K, ROGDI, CCDC136, BAIAP2, SACK1E, HYLS1, PRAM1, THBS1, TMEM131, BICD2, FTL, PPP2R5A, MAFB, USP9X, AJM1, CALM1, SEC13, FKBP8, ZNF593, GPATCH1, RELT, ID4, GIGYF2, ITSN2, FOSB, NCKAP5L, KAT6A, CXXC5, SDS, RIN1, SUSD2, S1PR5, CCNG2, PPP5C, SLC39A3, ARHGEF10, S100PBP, CACTIN, UQCRFS1, PHPT1, GDF1, THAP4, VPS35, PCMT1, CABP1, KDM4B, SMAD7, MAPK8IP3, SSR4, SAMD4B, NAA50, MID2, GPR108, NIBAN2, NAA16, SSC5D, ZNF213, ZNF76, TMEM259, MMP24OS, CLK2, RANBP3, ING2, MZF1, FSCN1, RPS6KA2, PLPP2, EIF4ENIF1, ATF1, FAR1, WDR38, BMPER, FOXJ1, ZBTB4, HNRNPL, AHRR, DENR, SLC75A1, IL15, NUAK1, SPINDOC, PNCK, IARS1, FABP3, TXLNA, SH3GL1, ATP6V0C, DNLZ, OTUB1, SLBP, ELOVL4, CARM1, FOXK1, AMIGO3, PELI3, POLR2E, UQCR11, CCL3L1, CNIH2, TBC1D13, ANKRD11, TEDC2, PRELP, PSMA7, TMEM65, JMJD4, RFX2, PKMYT1, LMNA, ACTR1B, SIX5, SKI, FOXH1, SMPD4, MXRA8, MEAF6, NCOA2, KMT5A, RALBP1, AP2S1, NKD1, RARA, CCDC8, ENO1, PPFIA3, SSTR3, LAS1L, HECTD1, SCAI, ANKRD12, DDAH2, NINJ2, IFITM1, C1orf210, GBX2, LRRC73, ZNF750, UBE2J2, ERGIC1, MUC6, TNS4, CDK4, EDF1, UPF1, LAMC3, ZNF589, MEF2D, CUL3, SLC1A5, IRF7, TSR3, GRIN3B, RNF166, CREBL2, WDTC1, DBNDD1, CROCC, NRP1, HES4, ASXL1, PRRX2, CBARP, MN1, PEF1, QRICH1, LRRC74B, DPEP1, SLC12A4, NF2, SLC25A42, RAP1GAP2, ALKBH7, STIMATE-MUSTN1, DNAAF9, G6PC3, TM7SF2, SGK3, CCL4, SLC29A4, USF2, MADCAM1, SLC2A8, EMC6, POMT1, PGAP6, DUSP16, PPIB, OTUD4, SMPDL3A, AMDHD2, CBX8, HSPA5, AJUBA, ROBO4, FGF22, ANAPC5, STING1, SUFU, EFEMP2, ISOC2, CNPY3, HYI, SNX5, LMNB2, KLHL12, USP19, ENAH, BICRA, HLA-E, AP1S2, RAB40C, MLLT10, IMPDH1, GNB1, TTYH3, CDC16, PDLIM2, DNAJB12, GRM4, PGK1, SPC24, SIRAL2, TAPBP, C1QTNF8, P2RX4, NT5C, PPIA, E4F1, CA11, SZRD1, PDZD7, RXRA, LHX3, RCBTB2, SPNS1, RRM2, ARHGAP45, WBP2, CCAR2, NAB2, CRY2, EIF5A, NME6, YES1, LCLAT1, PLEC, LSM2, UBE2J1, IFFO2, MUC1, PTMA, MELK, SOWAHD, PPP1R12A, STX1A, SRL, PCYT1A, NUDT18, FREY1, ZNF180, RPS27, DGKH, ATG101, SET, RANGAP1, HOXB9, MIGA2, AKTIP, ABCD1, GNB2, FRAT2, EIF4E2, TTC9B, HNRNPF, HDGF, C7orf57, COMTD1, LIMK1, FER1L6, CAMK2G, MYO1C, ABCB10, ICAM3, LRRC45, KLF2, SLC25A28, TTLL1, HEBP2, RNF126, CDK2AP1, SORBS3, RIPOR2, WDR18, DMRTA1, ZNF469, YBEY, CTBP1, CRHR1, HOXB4, TOMM70, ANGPTL2, CBY3, TMEM135, MARCKSL1, AKAP8, AKNA, LIFR, EVI5L, ICE1, CPSF4, FGFR3, STOML1, ATP5ME, ODAD3, VPS37D, SHROOM1, MYBPC3, SLC35G2, VASP, TSC1, OLIG1, CSAD, LGR4, SPON2, KCNK7, SP2, USPL1, PLLP, TARBP1, DHX34, IRF2BPL, PLSCR2, HDGFL2, RIC1, BCAT2, CHAC1, SELENBP1, FGFRL1, ZMYM2, TLR2, TBX21, TRPC4AP, PACSIN2, GOLGA1, ADI1, TPSG1, SLC49A3, CYTH2, RAB40B, SFXN5, ANKRD37, MMEL1, TMEM219, CLSTN3, KAT6B, SMARCC2, MAFF, CC2D1B, RBPJ, VPS4B, GLIS3, EPHB3, SRPRA, KPNB1, NME3, HSCB, LRRFIP1, GYPC, PODNL1, FAM20C, RERE, CLPTM1, SPR, MFSD2B, COMMD5, OAZ1, ADRM1, CTPS1, CDKL1, DDX6, STH, SLC68A1, S100A13, STK38L, CFAP184, PPP6R1, CLK1, ARMC6, RAD54L2, SPAG5, FLYWCH1, TOP2A, AMN, MCOLN1, TNFRSF6B, UBA6, MADD, BANP, FEM1A, AHCY, PPP1CB, SLC38A2, GNPTG, PIGP, RASSF7, NKX1-1, EIF5, VASN, ZNF609, ITGB1, KDM6B, AGTRAP, VPS72, PIK3R2, SLC25A6, AP2A1, MLLT1, ERF, LPIN2, TAB1, NPAS4, NPLOC4, SYCE2, CCND3, MIDN, CLTA, COPRS, SLC35F6, MPG, COP1, POLH, WNK1, MSL1, ZNF555, TOB1, SOCS5, TELO2, FNBP1, ZNF16, CANX, SRMS, PPP6R3, DGKQ, ITM2B, SLF2, RB1CC1, LRP6, CLIC4, STARD7, ACADVL, CYBRD1, GLOD4, MTCH1, GTF3A, AHNAK, GADD45B, SLC25A33, SRC, HEXD, MISP, ALDOA, RAPH1, PEX39, ELOVL3, B3GLCT, AZIN1, VPS28, SPAG6, PSKH1, CCDC183, IL6R, BAZ1B, HTR7, SIGIRR, ZBTB7B, EPHX2, FRYL, FAAP24, RLF, TRAF2, CCDC40, ZNF554, NOXO1, EML2, SNX18, DGAT1, FCSK, PER1, PTPN18, FAM193A, PANK2, HPSE, HRAS, STK3, NOL9, IL27RA, GRN, MAMSTR, SPMIP6, KYAT1, ACLY, FITM2, PTPRCAP, TRAF3, AUP1, POLR1G, FAM222B, TMEM141, CDC42EP3, CCL3L3, KCNQ2, NOL7, MAU2, C19orf81, ATP6V0B, SMAP1, RAB8A, ANKAR, RSBN1L, HPS6, MAP4, AP5Z1, CIAO3, SARDH, RAB4B, BDH1, HACD3, RHO, GCHFR, ZBTB45, ZNF77, TRIM33, MTA1, PCGF3, SLC35E1, GRINA, PUSL1, SNX29, PIEZO1, CIZ1, TUBB3, TOR1A, TCF3, KCNIP2, CXCL16, ZNF738, TNNT1, U2AF2, ESD, TRIM8, UNK, NRTN, CKS1B, HSDL1, DOK1, FLRT1, KLF6, GOLGA5, DPH1, FLNA, PIAS4, TPD52L2, SBF1, ORC2, GAPDH, TRMU, PIK3CD, LDHA, MRPL21, SLC9A1, CDKN3, BOK, VPS53, NTN5, H1-8, NFKBIA, TNFRSF10D, KMT2A, DPH7, C14orf93, MACROD1, ZBTB25, PRDX4, GUCY1B1, PARK7, CAPN11, USP39, ARID3A, PLA2G4C, LSS, IFFO1, UBTF, ESRRA, GSK3A, KCNS2, TUBB2A, RECK, DENND6A, KHNYN, GDI2, NAA60, MPC2, LRR1, FXN, KRI1, ABR, C8orf82, MYO18A, HLCS, UBE2V2, SENP6, MRPL20, SFT2D3, TRIM62, IRAK2, KIF1B, ZNF57, TJAP1, LTBP4, PRKX, ONECUT3, DEDD2, CCDC71L, RNF208, PSME4, AP2A2, SNX11, MIEF2, ATP5MJ, HGH1, FOS, PRKACA, LRWD1, PKP3, ZNF496, DDIT4, RNF4, TUBA1B, SMIM24, SETD1B, ARSA, HNRNPM, ME2, SCAP, C6orf132, SEC31A, NOC2L, TUBB, KLHL21, PTGIS, RPL8, PISD, PSMD12, ZBTB7A, THSD1, NPTXR, ZNF287, PARN, HEXIM2, CAPG, LONP1, BCAS4, CACFD1, TEAD3, STAU1, KANK2, CHRAC1, PLEKHH3, TCEANC, SH3BP2, NUDT17, PNMA8B, BCL6B, SLC35E2B, SLC26A6, USP53, PPM1B, TPM1, SQSTM1, TLNRD1, ZNRF1, RNPS1, STAT3, GRK5, UNG, BCOR, SFTPB, HROB, HPCA, DYNC2I1, DCAF15, HOOK3, TRIM65, PCNT, KAT7, HDAC2, SBF2, NCKIPSD, PPFIA4, CDKN1A, WTIP, DIP2A, PANK1, SHARPIN, VPS13D, SNU13, CHGB, SLC25A39, SOCS4, NOL6, TECPR2, ZDHHC24, LRFN3, NXF1, POLR3K, C17orf107, WDR45, CORO2B, ZNF497, BBC3, SCRIB, CAPN1, ATL3, DOHH, BPTF, PEA15, H4C5, EFNB2, FAM76A, RNF123, MAMLD1, E2F8, SLC66A2, RNF32, SEMA7A, EID2, NFATC3, RHOD, STRIP2, HNRNPH1, ANXA7, CLOCK, CITED2, STYX, PRMT1, ZNF34, SMARCD1, THUMPD2, ABCA12, SWI5, LENG8, MEX3D, HDLBP, FAM234A, CDC25C, MAFK, ZNF527, SCAMP4, ZNF251, CPT2, TMEM222, FMNL3, GINS4, HNRNPAB, C19orf12, TMEM179B, TONSL, MATR3, GCNT4, CD28, DENND4B, SLC27A1, TNIP1, TFEB, PEAK3, SMARCC1, OLFM2, FNIP1, RAI14, LTAP1, PDGFRA, SSBP3, NOTO, HOOK2, ING5, HP1BP3, CNNM2, FZD1, SMOX, KMT5B, UNC119B, BCL2L1, GATD1, TMEM120A, PLD6, HSD17B12, CLIP1, COTL1, SGTA, TEFM, RNPEPL1, SPSB2, ICAM5, ZMYND10, PPCDC, RRAS2, NPAS1, ZSCAN32, NAPB, TMEM223, ZNF687, EPS15L1, TOX, DOK7, RAB43, UCN, ARAF, ANXA5, BAIAP3, FOXC1, TRAF7, RELB, DBN1, C1orf159, ANAPC11, LARP1, ATP4A, TMEM97, ACTN4, CCNO, FTH1, THRA, KCND1, MEX3B, XPO1, FYTTD1, KCTD12, STK11, KCNC3, MCM7, CD2BP2, ZNF143, D2HGDH, RIPOR1, EIF4H, COL9A3, TRIM29, FAM178B, TRRAP, RABAC1, PSMG2, AKR7A2, FGR, EFHC1, WWC1, MMP23B, TNNT2, SHISA5, SPAG7, HNRNPLL, PXDC1, TRAPPC5, DAG1, SLC27A4, MEPCE, FPGS, FAAP100, PYGB, TAF12, GLE1, PYGO2, TNNC2, CDK16, TUBB4B, SPPL2B, KLHL5, ZDHHC22, RHOF, LRCH4, CRTC1, PER2, IFNGR2, PDCD7, MAP6D1, CIC, COPS7B, TEKTIP1, TRABD2A, SPATS2, SEH1L, GATA6, BAX, SERTAD2, IFT81, NELFA, SMARCD3, SLC3A2, ZMYM5, LEMD2, ZNF586, GBA1, FAM53A, PRRC2B, SPOUT1, ARNT, COQ4, SLC2A6, MEAK7, NKPD1, SLC16A5, SNAI2, SIX1, SLC43A2, NAE1, FASN, PIN4, XPO7, OSBPL3, TMEM204, GPX4, STX5, TP53INP2, TMEM250, ATXN2, SLC39A13, GLIS2, ZYG11B, KHSRP, RRBP1, ZNF532, FLII, ZFAND5, SNRNP70, MYEOV, SAFB2, SPATA2L, SLC27A3, CISD3, CCDC124, TPRN, MAPRE1, ATP5MC1, ARL16, SPIRE2, STARD9, PLAT, KCNN1, VANGL1, HAPSTR1, GNA11, MTMR12, TFAP4, SIM2, NSD1, UIMC1, ASIC3, PDE4A, ABHD8, FBXO27, ZNF324, ZNF703, ZNF7, ZDHHC7, CHLSN, NEU4, SDF4, RNF34, RRAS, SLC27A5, MXD4, KDM5B, TNRC6B, OSBPL8, SOWAHC, ARHGAP5, LTBR, STAT6, ALPL, INKA1, BET1L, PSMD8, EWSR1, ZNF8, MFSD11, MFSD2A, CYTH3, CDK11B, CNOT3, SMARCD2, MFNG, RBFA, RAB11FIP2, ARL6IP4, FAM171A1, LRP5, P4HA1, SMIM14, KISS1R, SENP3, BACH1, CEP85, MYOF, UQCC4, RNF7, CNOT12, PTBP1, HOXC5, PRKCE, HNRNPK, SRRM1, R3HCC1L, BCL3, LIN54, SFXN2, MROH6, TNK2, ILKAP, SLTM, NPBWR2, POLR2L, SLC29A3, RFLNB, DENND4C, AGPAT2, MRM2, CFD, MAP7D3, EXOC2, LATS2, ATP6V0D1, TUBGCP4, PMVK, NOP53, JUNB, C16orf86, ZNF584, INTS3, APRT, MAP2K3, PRMT2IP, BICD1, ARAP1, CES3, SNX7, GAS2L1, SUV39H1, E2F7, DHX30, SMCHD1, NUMBL, POLD4, FADS1, SELENOW, ERRFI1, ITSN1, BCAS3, CBX5, NPRL3, OSBPL5, MRM1, LUC7L2, TBK1, OGFOD2, MTG2, ACOT11, POLR1B, MNT, SCARF1, TRAF4, SNAPC4, PRKD3, NBPF1, EEF2, CDC42EP4, VPS4A, COQ8B, C19orf25, ELAVL3, RTN4, NECAB3, FARP2, OTULINL, DNAJC5, C22orf23, SH2D6, MIIP, OR7D2, LENG1, RUNDC3A, SMARCA4, CD248, COL5A3, NCBP3, TMEM144, HMCN2, UCKL1, C10orf95, NFIC, DTYMK, GALK1, ANKRD24, PCDH1, INPP5E, DCDC2, TLE2, WASF2, B3GNT3, ISYNA1, TNS1, TEX30, GSE1, MIB2, CORO6, DUS1L, B4GALT5, KCNJ9, SREK1
